Paper: PMC12860022
Source: Rummagene, which extracts columns of genes from supplementary tables. Genes are given as human symbols even where the study used another organism, and not in the table's order.

Column: 12859_2025_Article_6345.nxml-Table_5-Gene1
Genes (7): MAPKAP1 POLR2A MAP2K7 RET HCK FH KRAS

Column: 12859_2025_Article_6345.nxml-Table_5-Gene2
Genes (6): KRAS MYC PAK1 RNASEL RAP1A MAPK1

Column: 12859_2025_6345_MOESM1_ESM.xlsx-S1-Unnamed_1
Genes (29): EPHA1 KIT CHEK1 BCL2 BRCA2 CALM1 CPSF1 HCK BID CAMK1 KRAS DDR1 E2F1 CAMK2B MYC NTRK1 CFLAR CMPK1 PIK3CA BCR CDC7 CAMK2G BRCA1 ABL1 GRK6 DAPK2 ASPM DGKA EGFR

Column: 12859_2025_6345_MOESM1_ESM.xlsx-S1-Unnamed_2
Genes (38): POLR2A MSH2 SKP2 NTRK1 TYRO3 RAP1A RPS6KL1 MAPKAP1 POLR2K ERBB2 TP53 SSH3 MAPK1 SSBP1 RET BCL2L1 KRAS MYC VRK3 PAK1 PDGFRA PANK2 MAP2K7 KIT TMED2 TBL1XR1 PARP1 PDGFRB PIK3CA WRAP53 CHEK1 MAML1 TRIP11 RNASEL BRIP1 RPL13A BRCA2 MAPKAPK3

Column: 12859_2025_6345_MOESM1_ESM.xlsx-S2-Table_S2_Predicted_20_SL_pairs_with_better_prognosis_in_clinical
Genes (10): GTF2H1 KRAS IRF7 NRAS CMPK1 CARS1 CDC7 HCK HRAS JUN

Column: 12859_2025_6345_MOESM1_ESM.xlsx-S2-Unnamed_1
Genes (16): MAPK11 HRAS KLF5 JUN ITGB3BP PDGFRB RPL5 PLK3 TP73 NRAS RAP1A PTH PTPRF SESN2 TNFRSF9 TEAD1

Column: 12859_2025_6345_MOESM1_ESM.xlsx-S3-Table_S3_686_predicted_gene_pairs_related_with_cancer_and_targeted_by_known_drug
Genes (60): PDGFRA AKT1 BCR MAP3K1 TOP1 KIT MSH2 MDM2 MDM4 EZH2 MLH1 CARS1 KRAS RARA ARAF CLTC CASP3 PMS2 SMC1A JUN TP53 POLR2A BRCA2 CDKN2A NRAS BAX CASP8 BCL2 TRIP11 CUX1 BRIP1 MAPK1 CSF1R SMARCA4 PDGFRB PIK3CA CREB1 KDR ERBB2 SMAD4 CDK6 BRCA1 RET CDK4 MYC POLD1 TBL1XR1 EGFR RPL5 HRAS COL3A1 MAX ATM ATR ABL1 TRIM24 RB1 NTRK1 VHL PPM1D

Column: 12859_2025_6345_MOESM1_ESM.xlsx-S3-Unnamed_1
Genes (146): PTH M6PR EPHB1 SRI TNFRSF10B FER CNR1 HRAS IGF1 CYP19A1 RIPK1 DAPK2 TYRO3 CAMK2B RIPK2 CSK MAPK11 ARAF CYP2C9 MCL1 TNFRSF9 MAPK12 JUN PLK3 CDK4 SLC29A1 PRKAG3 MDM2 FLT1 TP53 DCK ATF5 TPM1 MAPK3 EGFR KCND1 BCR ORM1 BCL2 FEN1 MAPK8 RELA MAP2K3 BRAF PDE6H CSF1R KRAS PIK3CA ABCB1 DLAT FURIN PAK1 RARA RCAN1 CALM1 PARP1 SAT1 RAD51 MT1X PMS2 CSNK1G2 ERBB2 CYP3A7 CAMK1 HCK PRKDC CYP1A2 KIT CASP8 DDR1 NFATC1 EPHA1 MAP4K5 CASP3 COL3A1 DGKA DNTT CSNK2A2 MARK1 SNRK ABCG2 CDA ABCC2 AURKA CAMK2G TNK1 GGCX BAD ATM CMPK1 EZH2 IGFBP3 CDKN1A PPP3CA PKMYT1 MYC MAPT NAE1 AK1 TP73 CREB1 KAT2B CA2 PDPK1 RPL13A ALB TAOK3 PDGFRA MAP2 PTGS1 MAPK10 ARPC5 TOP1 KDR BCL2L1 PSMB10 NTRK1 AKT1 NR1I2 NFKB1 SLCO1B3 TGFB1 CARS1 RET MAP3K1 CDK6 CHEK1 NME1 CYP3A5 MAPKAPK3 CDK2 RB1 CYP3A4 ITGB1 ABL1 SLC29A2 MAPK1 KAT5 PARP2 CEACAM1 PDGFRB CYP2C19 CYP2D6 RIPK4 TYMS IL4
